Paper: PMC11234203
Source: Rummagene, which extracts columns of genes from supplementary tables. Genes are given as human symbols even where the study used another organism, and not in the table's order.

Column: ijbsv20p3638s1.pdf-5-Primers
Genes (8): AR, GAPDH, GJD3, NEFH, PLCD1, PLIN2, TENT5B, U2AF1
